Paper: PMC2640357 (part 6 of 10)
Gene lists read by software from the paper's tables and supplementary files (Rummagene). Names were converted to human gene symbols, whatever the organism studied; row order is not kept.

Column: 1471-2105-10-42-S1.xls-Sheet1-emc
Genes (1953): FRAT2 HMGN2 QRICH1 PMPCA PHF21A MPHOSPH10 KIFBP YARS1 IMP3 TOR3A GTF2A2 FAU BIRC2 UFM1 AATF SGF29 CLK3 USP16 NFE2L2 GPN1 TMED10 ARHGAP17 SCFD1 ATF7IP TAF7 USP9X CRADD RGS19 FAN1 ACVR1 CCNI R3HDM2 PCK2 SUPV3L1 TRIM37 RABGEF1 IK PSMA7 HECA LYRM4 PRORP MXI1 UBR2 ITGB3BP DAD1 B2M TXNRD1 TMX2 GEMIN6 AFG3L2 TWF2 LDHA MED13 TDP1 DHRS1 ANKMY2 ZBED1 MID1IP1 LAPTM4A TRA2A WDR26 EMC2 RPS27 KIF2A HDGF BCL2L2 BFAR WBP2 ASXL2 ATP6V1D VAMP7 USP7 ARL2BP TRIM28 HNRNPK RBM4 SDF2 SENP2 PIGG MRPL3 DUT CCDC59 COX10 TNFRSF1A NDEL1 MOSPD1 CDCA4 RTRAF TXNDC5 ATP5IF1 SLIRP ZNF189 EIF2B2 NFKBIE NUP133 PBRM1 ISCU BCORL1 HMG20A RFXANK PCCB NELFE RPL36AL PITRM1 NEDD8 SMIM7 CYCS RPS6KA1 PABPC1 CASP3 DRG1 CD81 MMS19 RBM26 CKAP5 FBL U2AF1 ZNF384 MKKS SLBP COX4I1 STYXL1 REV3L CNOT1 PPP1R11 RAN OS9 RNF111 TMEM39A CCNH WAPL CCDC90B RAB32 PPOX MRPS35 KDM4A COPS3 RPS23 UBAP1 MRPL39 POLR3E SNRPB2 ARL6IP1 HS1BP3 EEF1B2 CSRNP2 SEC63 VTI1B RPS27L DCAF6 MPST RNF130 AUP1 TSR2 TOMM40 EIF3A FAM8A1 SMAD7 TRMT5 TDRD7 STEAP3 RPS7 NSUN3 PFN1 TMEM126B RNF4 BCS1L PNKP SPG11 AQR SHLD2 TYW1 RPL26 CCDC28A RALY ISOC2 CTDNEP1 SART1 GAR1 DLST RNF38 HMGXB4 YIPF6 LZTR1 COA3 METTL1 EIF4H CNDP2 RING1 PCBP4 FAM53B PSMC2 MRPS14 BUD23 NAA50 NFS1 SCAF11 ZNF451 YTHDF2 PIK3R4 NIF3L1 GLO1 GMEB2 STX18 SMPD4 NOL8 CFDP1 ATG101 SNU13 MLH1 DCTN5 SPAG7 ITGA5 AUH LETMD1 RAB13 SPECC1L CFAP298 IFT52 RPL36A ATP5F1C DDX27 SNRNP40 CAB39 CSDE1 KIAA0232 ILF2 GTPBP6 RPS28 SEC22B RPL23A TERF2IP MTHFD1 JARID2 PUM1 LMBR1L MID2 NDUFS2 SUMO4 PHF10 LYRM1 MANBA NUBP1 THOC5 SNRNP200 TBC1D15 YRDC VIPAS39 ADIPOR1 HEATR1 CDR2 ARHGEF18 CLSTN1 WSB2 MTREX CBX1 RPS27A NPC1 IRAK1 RSRP1 AIMP2 ARPC3 FAM193A IBTK TCF20 DYNC1H1 YIF1A UBAC1 NAE1 SNAP29 PFDN5 RBM14 GABARAP TXNDC9 GOLGB1 NOC2L IPO4 RPS11 BIN3 TNIP1 WDR37 TMEM208 SUN2 RXYLT1 BAZ1B INTS9 NECTIN2 NRDC CDC16 RPL13A NDUFA6 TESK1 EFHD2 DNTTIP2 ADAR ARL8B FAM32A RBM28 MAPKAP1 KDM4C XKR8 CRTAP UPF2 KDM5C ATP6V0B KRT10 RNPS1 TSFM HBP1 KLHL18 MPRIP ICMT PSMC5 RAB11FIP3 METTL3 PPWD1 MEA1 TSG101 MFSD1 COX8A SNUPN MARCHF5 PPP3CB NDST2 TSEN34 CCNL1 PPME1 USP11 EIF4A3 COX7B CDC123 RNF139 INPP5A RTCB COPS5 CSNK1D PRKRA NECAP1 FASTKD5 SCAP HCCS CDK5RAP1 IMP4 MMADHC POMP SNRPC POLR2F TRIAP1 PIKFYVE CALM3 SIRT7 B4GALT2 LEPROT TMEM168 ZFAND5 GNL2 RPL37 IMMT HPS6 MPG CS RPS19 GOLGA5 HMGCL TP53BP1 TMED5 LMAN2 NARS1 C19orf53 MANF DDB1 MRPL48 TBK1 DCTN3 TMBIM4 XPC SEC31A MAP3K11 RPL35 LTN1 PPP1R7 GPX1 EXTL2 ATAT1 BTAF1 SETX LMBRD1 SLC30A9 SLC4A1AP EIF3D SHOC2 GON4L NECAP2 TMEM186 TUFM NKAPD1 MRPL28 COMMD9 DAP3 TEX2 NUDCD3 DUS1L AURKAIP1 MTIF2 FASTKD3 SIRT2 RPS29 ATP6V1B2 MAP2K1 STOML2 ARID4B SNX15 BABAM1 BCAS2 DIP2C IFT46 AKAP8 UBP1 PTDSS1 TMSB10 RAC1 HPF1 TCEA1 CDK4 NPC2 CIB1 GALNT11 POLR3C SLK ANP32B TRIM32 ANAPC2 NUDT9 SRSF9 DCP2 MOSPD3 STX4 SEC24B ALS2CL LCMT2 TASOR INPPL1 TOMM70 CTNNA1 FIBP TPP2 MAML1 TSPYL1 CRBN ATP5PB HSPBP1 FANCC GRB2 ZNF160 ALG5 NDUFS7 GBF1 PIAS1 CRTC3 TMEM43 YME1L1 TRIM13 HERPUD1 DDRGK1 NAGA ZMIZ1 HMCES ATMIN TAF10 MRPL22 ATRAID TBL2 BUD31 MRPL23 SF3B4 CIAO2B XRCC6 RAB11FIP5 GLB1 BABAM2 NSMAF RPS17 GTF2E2 KYAT3 RPL41 CLK4 UNC50 VBP1 DDX41 ANGEL2 TMEM14A KDM3B YPEL5 CNPY2 GSTK1 CASP9 NAP1L4 PUF60 THOC2 CDC23 NOP53 NIT2 DDX54 CAP1 TTLL5 ZBTB11 RNPEP HMGN3 TOMM7 GORASP1 PJA1 SDHD RPL15 DHX32 TMEM184B TRIT1 SCLY MRPS27 CIAPIN1 NSA2 PPIH HK1 TALDO1 NDUFC1 RTN3 ZNF26 R3HDM1 ACO1 CNIH1 KMT5B ARF5 THOC7 ACAA1 EIF3F GHITM RPS18 NPLOC4 CASZ1 PLOD3 TRIM44 ZC3H7A HAT1 TBC1D2B HSD17B7 NDFIP1 DDX1 DHRS7 WDR19 PMPCB VCP BCL2L13 SNRPE RPS25 POLD3 IFT57 LRRC40 TACO1 ARB2A MYO9A LTA4H RWDD1 VPS35 TRIP10 TMEM115 RAB1B REEP4 ANAPC15 COX6A1 MYL6B SMARCC2 BAP1 CNNM3 RACK1 HYI EIF2B3 SH2B2 WDR73 TBCB UFC1 SEPTIN7 ADNP2 GARRE1 STARD7 XPO6 RABEPK ACTR1B PCBP2 MTMR14 PFDN1 GNPDA1 MYG1 TRMT2B NDUFAF1 INTS3 EIPR1 NSL1 TPT1 SDAD1 COPB1 RPL17 SPCS1 BCL7B KANSL2 GNG5 EWSR1 CHMP1A RPS4X MYBBP1A ZDHHC24 YY1 KARS1 ARHGAP1 PTP4A2 BRD9 TMEM204 PPA1 OSTF1 RNF5 VOPP1 FBXW4 TGDS LEMD3 POLR2I RAB7A FMO4 ORMDL2 RBBP7 RPF1 DNAJC11 MRM3 IQCB1 ANKRD27 GNAI3 UTP6 GCC2 FNBP4 ANKS1A RPL24 SMG8 RPL11 CHSY1 LAMTOR2 GNPAT TSPYL4 ARHGEF1 RRAGC CIT RPS6 MRPL24 CHIC2 SDCBP NDUFA1 MNT FASTKD1 SF3B5 FN3KRP DPH2 RLF RPP30 DYNC1I2 PDHB PSMD7 ZBTB5 GSS APBB3 MRFAP1L1 VPS72 RBCK1 CALCOCO1 SERTAD3 DNAJC9 MUS81 CYB5R3 NXT1 VPS4A FHIP2B CTDSP2 RSAD1 SETD3 NDUFB5 SNRPG DFFA ACADVL EMC7 REXO2 MCM3 UBA52 AMZ2 CSK EEF1A1 GLG1 HARS1 IDH3B MEMO1 STX8 UBE2A DDX39A DYNLL1 AKR1A1 NAA40 CTDSP1 TOMM34 CSTB GTF2H5 PELO EEF1E1 ANXA4 POLR1B SF3B2 OXSM EHD4 ATP5F1E UQCRH PEF1 ZNF274 TPI1 PLEKHJ1 RANBP2 CUTC PCNP MRPS2 COXFA4 CYB561D2 POLB PURA CAPRIN2 RAB22A NUDC C1GALT1C1 NDUFS1 CBLB TGS1 LRRC8D INTS11 CDIPT BTBD1 PABPC3 EI24 UBB SELENOF SMAD2 MRPL20 CCT4 HSPE1 UBA1 ABHD10 PARP6 PSMC1 GDI1 NOL7 DDX47 HNRNPA2B1 CLEC16A BANF1 ACTR3 MTMR4 ALKBH1 AGPAT1 HMBS MARCKSL1 USP47 FAM3C RPS14 PPP2CA HSPA5 DEXI ABCC10 KIF3B NDUFC2 RPS10 STK24 PSMB1 PTPN9 TOPBP1 ADAP2 HLTF CLOCK RPL18 PSMA1 SEC61B AP5S1 RPL9 CAMK2G TTC19 MTR CCT8 RPL26L1 NXF1 RPL27 GTF2B TSPO ATP5PO HINT1 STXBP3 HAUS4 HARS2 EIF3K WDR7 PSMA2 PSMD1 UBE2Z CAPN2 ALAS1 PCID2 MAP3K3 BOLA1 YWHAQ OSBPL11 PXMP4 NOSIP UPF3B DARS1 UBE2I MGST3 RPS8 GRHPR ANXA7 FPGS SND1 TMEM134 SF3A3 UCKL1 UNG RDH14 NHP2 ITGAE NUDT3 NGDN BCL10 RAB5B RTF2 COG4 STRAP RNF113A EEF1AKMT3 SOD1 PARP4 METTL17 COPS2 DNAJB2 DCP1A SKIC2 HSD17B12 MYO1C MYL6 PRDX3 URM1 MAGEF1 POLR1C EIF3L ARFGAP2 RPN1 MRPL49 STK38 CSNK2B OGFOD1 TMEM9B C1QTNF1 AARSD1 SRSF5 MEAF6 PIK3C3 VPS8 AFTPH OSER1 AVPI1 PPP2R2A TBP PSMD10 GOLPH3 NDUFB1 SERPINB6 HADHB TMEM41B SNTB2 SUCLG1 ELP4 PSMA3 MYD88 TMEM14B SRP14 RBM6 CHCHD2 INTS12 ADSS2 SCNM1 LSM8 MRPL33 FUBP1 RPL13 DBI UQCRC1 RPL8 SEC24C RPLP1 BRMS1 ADAT1 SLC25A38 TUT7 PANK2 DDX10 GNL3 ZZZ3 ZRSR2 TRIM21 PSMB2 CHMP7 POLR3B PRDX6 APEX1 PPA2 OXA1L HSP90AA1 SSBP1 UBL5 AAMP HEXB VPS26A LSM2 RNF220 CARS1 CDK5RAP3 ZW10 PMF1 CLASP1 KIAA0930 ATP6V0E1 NFKB1 AHSA1 TXNL1 LMO2 BLOC1S1 THAP12 YTHDF1 KAT2A WDR45B APMAP SARAF PIGP EIF3H CYTH2 MFF RPL38 ATG9A MAPKAPK5 PDCD6 NCOA6 TSC1 DERL2 KATNIP DDX46 GID8 MOSPD2 SLC61A1 WIPI2 SNX6 SLC25A32 ZBTB24 RPP21 ECD RETREG2 CGGBP1 POP4 CMTM6 EDEM2 MTDH CHD8 DERA CCNC UFSP2 DUSP11 MCUB POLR2G ZNF562 TMEM50A ERH WDR6 CLTC RIOK2 PTGES3 ATP5MJ NDUFB7 PPIE OLA1 PI4KA EEIG1 IVNS1ABP TTI2 C11orf58 COPS7A TTC1 RPA2 PTCD3 TAF5L UAP1 SNRNP70 ARPC5L NUCLEOLIN RPLP2 GTF2E1 EMC3 SRP19 IPO13 PCNT SACM1L STAMBP NDUFA13 PARP16 CASP7 SRSF3 ZNF672 SH3GL1 MRPS16 POLR2B HYPK DNAAF5 CMTR1 ZNF146 CNOT7 MGRN1 SIPA1L3 GLRX2 NDUFS6 SYF2 ANXA5 ETF1 SNW1 DUSP22 JADE1 SH2B3 ARL2 SRPRB YY1AP1 MGAT1 P3H1 HNRNPAB HECTD3 VAMP8 COQ10B DCTN6 EIF2B1 PAGR1 SCMH1 OSBPL9 USP3 ATF4 EMC8 CAND1 LYPLA2 CLP1 RRAGA BAG6 HELZ CCDC92 HSBP1 PSMD2 UQCR11 RTN4 COX5B RAF1 RUFY1 SDR39U1 RNF11 CHFR TTC27 DYNLT1 THUMPD2 RPL5 EEF1G NDUFS5 MMUT PHC2 MCRS1 NDUFA8 NAP1L1 TUBA1B GRPEL1 NDUFB8 UIMC1 SMARCB1 CES2 PRICKLE4 HPRT1 TUBB4B TBCA RGL2 PSMB6 ETHE1 PDHA1 APOO WDR83OS GAK ANKRD17 PHKB ARCN1 LONP1 ASXL1 SCAND1 GTF2IRD1 DLD WDR45 CFL1 EXD2 RPL7 MAN2C1 MRM2 CSRP1 CCT3 PHF11 ATP5MC2 POLR2C METTL25B ATG14 IKBKG RSL24D1 TERF2 ZNF331 RPP38 CHCHD3 HMGB1 RPL6 SLC20A1 TIMP1 BCAP31 ZNF410 CDC42SE1 GNA12 MTPAP CCNB1IP1 CTNNBL1 SLC3A2 PHLDA3 HNRNPA1 ATP5F1B ZMPSTE24 ADO TPRKB YTHDC1 ITPA DDIT3 POLR2H ITPKC AAR2 SMC6 SLC12A9 ZNF706 ZFAND3 SLC12A7 POGZ TARBP2 TMEM258 DPF2 NCOR1 NCKIPSD SDHB RPL14 SNRPD3 ERGIC2 AIFM1 ZNF212 THAP11 NGRN ARL6IP4 NELFCD ATP6V1E1 PPP2R5E TDP2 MOGS EXT2 GIPC1 VDAC2 HERC1 SH3GLB1 URGCP ADD1 CDK2AP1 RAE1 UBAP2L TMEM109 ACTR1A ALG6 UQCRB RAP1B ACOT13 STN1 RNF14 RNASEH1 MRPL17 MDH2 DCTN2 CLINT1 EIF4A1 NELFB CHTOP TULP4 MRPL46 DOHH PLEKHO2 MUTYH EIF4EBP2 RBM23 SDHA ABITRAM ZC3H15 PSMB4 UQCRQ CWC25 ZMYM4 FAM13B SREK1 NDUFS3 NISCH BET1 FDPS PWP1 ZBED5 MKNK1 YIPF3 PRCP ITGAV HNRNPM NAGK TXN PSMA5 ATP6AP1 HLA-A TEX10 PTPN6 ILKAP PCMT1 RAPGEF6 RBMX BLCAP TCTN3 USP4 ATP5PD DDX42 ZNF133 CLIC1 QTMAN PRIM1 CD2BP2 UBL4A GAL3ST4 DCTPP1 EIF1B SUPT16H LGTN PRDM4 LSM6 EXOSC5 RBPJ CD63 PSMA4 POLR1D PMVK RPL4 TRAPPC2L DNAJA3 ZNF32 PRR13 PEBP1 CUEDC2 RUVBL2 IFNGR2 TRAPPC3 HNRNPA0 RPL37A NDUFB3 PPP1R13L RAB21 PREB RPL31 SMNDC1 METAP1 PFKM MED23 MRPL34 PHB2 RCC1L RPL27A ARHGEF7 EIF2B4 CCDC51 PALB2 DMTF1 ARPC1A ALG9 RPS21 MTX2 CDC50A SPG21 SUCLA2 PUDP PDIA5 RIOX1 UBR7 UBR4 GGCT HAUS2 METTL9 BPTF DPP8 CLTA ECHS1 FBXL12 ATP6V1F TARS1 DDX50 DDX56 ZNF85 RPS6KC1 CYFIP1 S100PBP RAD9A ESYT1 ANXA2 RPS24 UBA3 SURF1 JAK1 SGSM2 SSNA1 SF3B1 EIF4A2 PARP1 PITPNB FBXO21 PPP4R1 SNRNP27 RPL30 DIABLO STUB1 CTSA NDUFA3 COX6B1 RPL34 EXOSC7 CPSF4 MORF4L1 CHPF ZNF207 RNF34 ATP2A2 LSM7 PARK7 ARFGAP3 EP400 CYREN HDAC1 PSMG2 METTL5 SUN1 MDH1 CSTPP1 SUPT5H SNRK TIMM10 PSME1 ZNF266 FMR1 STK25 CCND3 ERP29 RPS3A DUSP12 POLDIP2 BNIP2 C5orf15 STRN4 TAF11 CTR9 NDUFB2 POP7 VPS16 PSMB7 UBE4A CZIB MKRN2 SEC61G DDX5 SLC41A3 HAX1 COG2 PIH1D1 GYS1 LMAN2L COA1 NEK11 UBE2Q1 SNRPA TMA7 EIF3C MRPS10 MCUR1 PGM1 USPL1 KDM3A PARN DPM1 SNRPD2 USP15 WDR70 RPIA LSM14A BMS1 UBE2E1 HDAC3 EIF3M PLIN3 THAP7 RER1 VKORC1 CYRIB ABCF1 FBXO42 TSPAN14 SCAMP2 SPINT2 ERBIN LRPPRC ATP5MC3 CAAP1 MEPCE RAB9A KEAP1 RNF13 PSMA6 ABCF3 FBXO7 KATNA1 SAP130 RPN2 PTCD1 TSC22D1 PSMD12 SUPT20H ZNF544 TMBIM6 IRF3 ZNF12 MICU1 LAMTOR5 RNH1 TM9SF3 UQCRFS1 ATP1A1 IGBP1 GLOD4 CAPZA1 TRAPPC6A C2orf42 GPATCH8 DYNLT3 AARS1 PPP1R13B MSRA RPLP0 CRYL1 GPR107 MORF4L2 INF2 FAF1 PRPF18 BRD7 VPS4B STX12 TMEM183A CAMTA2 LCMT1 FKBP3 CEP170B COPB2 TXNL4B KDM1A DNMT1 TBCC DROSHA MCMBP DPAGT1 HGH1 H3-3A RMDN3 BCR PPP1CC NDUFB11 NDUFV2 RPS20 ZNF263 RPL39 LARS1 RCL1 RTF1 ANKRD49 RBM39 AGAP4 SPATA2L CTSO TNIP2 ACP2 INTS5 ZDHHC7 CNN2 RTCA PINK1 CNBP GTPBP3 MAD2L1BP RNF44 TIMM8B NBPF3 RAB8A MEN1 RAB5IF TBC1D1 CHMP2A GOLGA3 TCF12 TM9SF1 LRIG2 FAAP100 NFKBIA DENND5A IARS1 TTF1 RO60 SP3 PAPSS1 MPC1 SLC35C1 WDR12 UTP11 RPL12 CGRRF1 ADRM1 CUTA TRIP4 RPL7A RNF138 MRPL18 DYNLRB1 ECH1 RNF103 TENT4A PIP4K2C SFPQ GRSF1 NSUN5 NAA10 VAPA MRPL11 COX7A2L MKRN1 NGLY1 GSTO1 COX7C HEXA CTCF TATDN2 NUP37 AP3S1 ATP5PF GOLGA4 PNRC2 UBQLN2 CMPK1 IRF2 ZNHIT3 POLD2 EIF2AK1 PPP2R3C ORAI3 COA4 KDSR CYB5R1 CNP TMEM87A ERCC3 PRDX4 PHKG2 FAM162A RPL23 SS18L2 TCTA LRRC47 DDX21 NME6 PSMC6 EIF6 TUBA1C GTPBP8 NDUFB4 KRCC1 KXD1 TBC1D10B IFT20 RPS13 KHDRBS1 RNF10 PRMT2 HSD17B10 H2AZ2 PDCD6IP ZNHIT6 C11orf68 TXNDC15 EXOC1 OPA1 DNPEP JTB ANAPC13 VAT1 NDUFAB1 APTX CEBPZ ANKHD1 NDUFA9 INTS14 ALDOA LRRFIP1 DNAJA1 MAPK6 NCK2 RPS16 NUP107 TMEM165 YWHAH UBE2NL LHFPL2 UQCR10 TM2D3 PARP2 COPS4 PCF11 SEC62 TPD52L2 CREB3L2 CSTF2 SRP54 ATP5F1A LRP10 RPS12 RNF114 MIEF1 CCT7 PSMB5 YIPF1 GORASP2 ZFC3H1 RPL10A COX5A RRP8 SLC25A3 PCBP1 SRSF7 ZDHHC6 PRPF8 NCBP3 MAK16 LANCL1 KCMF1 UTP14C C1orf174 ARFIP2 ZNF16 VPS54 ATOX1 ASNSD1 TFIP11 GTPBP2 KRAS ACVR2A CCDC86 PPIA GABARAPL2 PIGB RBX1 MRPS22 PTS TSTD2 TOR1B EIF4ENIF1 PMS1 NFU1 SSR4 SLTM MADD SECISBP2 RHOG TIMM13 RABAC1 NUP54 PRPSAP1 PTTG1IP EIF3I TOMM20 PUM2 TMEM147 MED22 UXT NOP10 TRAM2 CKAP4 AGO1 DAZAP1 PABPC4 SMAP1 ANAPC1 MRPL57 RPL21 WDR13 ATP5MF RBM10 ABCE1 ADNP TOP2B DHDDS NIPA2 PANK4 RPL35A MTX1 CBY1 EXOSC10 NUP43 EIF4E2 GPKOW OXSR1 PSME2 MTCH2 MBD4 SEC13 CSTF3 FTSJ3 COX7A2 C9orf78 EDF1 ELF2 CRLF3 MFAP1 ZNHIT1 SLC25A46 EEF2 CETN2 TCERG1 ATP13A1 SNX27 AREL1 SCAF8 LIG1 UBE2D4 MED28 LUC7L FAM50A PPP1R8 PAF1 SLC25A5 SRSF4 MRPS33 COPS6 UFD1 ABHD4 RPP40 MRGBP ADSL OFD1 CARMIL1 COPZ1 PDCD10 IARS2 GGA1 DMXL2 ACTR10 VPS11 SNX5 ATP1B3 GCC1 NOP56 RPL36 TFG NOC3L USP25 C1orf35 TMEM59 NDUFS4 GGNBP2 TIMM9 BCKDK SNRPD1 HYOU1 SRSF2 SPRING1 NDUFB6 HSPA9 CHD3 RMC1 EDEM1 VPS28 LSM3 VPS52 PDCL3 SEPHS2 DDX18 REV1 ATG4A NCOA4 DNAJC13 ZCCHC8 ARMCX3 KIAA0753 NDUFV1 CLK2 EAPP HACD2 ARFGAP1 GOLGA7 MAEA RPS15 RPL32 RUSC1 ACTMAP PIP5K1C NDUFA10 CLASRP EIF2B5 CALM2 RPS5 MRPS17 ZNF692 CAMLG SUV39H1 TRIM26 TRAPPC8 ILK THYN1 ARL5A LARP7 BCKDHA LEPROTL1 UGP2 XPOT SLC25A20 STX10 POP5 ZNF106 PSMD14 SUSD6 ANKRD10 NOD1 TRIP12 GPBP1L1 SUOX CEP192 ZMYM3 IMPDH1 HDHD5 FIS1 DENR CD2AP MRPS11 PSMD6 TMEM248 TAF6 OAZ2 HYAL2 SSR2 PPP6R3 NUP153 RNF7 SQOR MAN2B1 TBC1D9B SLC2A9 ARPC5 KBTBD2 UVRAG RPL19 MSTO1 ZNF143 CCDC9 SCAMP3 TSNAX TRMT112 PPT1 EIF3E NACA GTF3C3 ADPGK TSLIG3A RBM4B RARS1 F8A1 DOLPP1 NIT1 XPO1 THAP4 NDUFA2 TMEM11 HNRNPDL TFB2M AP5M1 LAMTOR3 UROD TRAP1 RIC8A MRPL16 DOLK TAOK3 PRDX1 MAT2B FBXO34 MTCH1 RPS26 UBA5 IRF9 WDR3 STRADA NOL11 PRPS2 FOXJ2 VPS45 EBNA1BP2 ATXN10 NUP214 KHDC4 PARL MCTS1 BSDC1 NPTN FAM53C IL17RA A2M CARM1 SAE1 EMC6 GNPTAB UBE2D3 PDCD11 TFB1M ATIC MOB4 RHOA UBE3C ZNF195 DHX16 SRP9 RPS15A CREG1 ALDH9A1 MRPL42 RBM22 TOR1A RBM15B ACTG1

Column: 1471-2105-10-42-S1.xls-Sheet1-jrh2
Genes (1948): CHD3 POMP KMT2A DDX21 RPL18 RO60 PABPC1 TAF6 SP100 CALCOCO1 NOAZFP FTSJ3 GLG1 SYPL1 UNC119 ASH2L SRRM1 CNR2 LITAF DUS2 TNFRSF1A INTS14 VPS39 MED13 ABL1 DGKD SEL1L DXO FOLR2 JOSD1 SH2B2 IARS2 RNF44 EIF2B3 PPP1CA TRIM37 NPM1 PRDX2 TRAPPC12 ATF4 VAV2 AP3S2 RPLP0 HDGF POGZ RPS10 PPP2R1A EIF2B5 SSR2 HS1BP3 LPP GNAI2 NDUFB1 XKR8 NENF ACVR1B SNX6 PEX11B PMF1 TRMT5 IPO13 NSF CALCOCO2 SRCAP SLC20A1 SMARCE1 NOP53 H3-3A RAP2A ZNF771 UBE2A MYO1C ARHGEF1 DAZAP2 HDAC6 RAB11FIP3 TXNL4A STK11 NGLY1 SNRPD3 SLC17A5 NAA50 MTMR14 CACNA1H LRRC32 MINDY1 DHX15 PPP4C TJP1 RNH1 CEP170B EI24 HYAL2 SYN2 FAM8A1 IKBKG CYB561 DHX32 CDK5RAP3 AAR2 CDX1 NUP214 TTC1 XRCC5 SETDB1 MCAT SNX5 NOSIP FUS TSPYL2 CREB3 HTATSF1 SLC2A1 COASY PEX5 HK1 ITPK1 BCS1L STAT5A WDR45B POLR2L CD5 RAD54L2 PCSK7 CRKL MEPE MORF4L2 ITGAE ASB1 PTCD1 AGPAT1 GPX4 NELFE DBI GORASP1 GSK3A SFTPB INTS11 APEX1 RAB13 AHCYL1 ETHE1 TERF2 CLASP1 GNPAT TMEM109 IK YTHDC1 FMR1 CYCS CLSTN1 CCDC87 TCEA1 SACM1L RBM23 DDX5 PPCS DENND5A DAG1 RER1 BTF3 TRAF3IP2 U2AF1 CZIB PANK2 ARHGEF12 RGL1 UNC50 IDE RPS16 IDH3G FLOT2 SRP54 SMAP1 DYNLRB1 IFT52 AQR RSL24D1 NIT2 PI4KB ARFGAP2 WHR1 MRC2 ATF6 SLC35B1 ARHGEF2 SIDT2 BZW2 TMEM41B TEX261 GABARAP RPS24 NDUFS2 NXF1 DPH2 NARS1 INTS15 DBT SND1 PITPNB BANF1 BLCAP SH3GL1 ABHD17A VKORC1 DNAJC16 ZNF665 WDR26 EXD2 IGFBP7 HMCES NSUN5 IKZF1 TOMM34 MYH9 GIGYF2 PWP1 CCT8 NDUFA9 ZFYVE9 ZNF331 MRPL49 RPS3 IGBP1 RIC8A MOB3B JTB GALR3 RPL11 RPL18A LDHA C1orf54 AS3MT SSB CTDSP2 BUD31 RPL3 GRPEL1 NECAB2 CAMKK2 WNT10B TMEM126B NUP107 THAP11 ADSL TRIM44 PLCD1 NBPF3 PSMD2 CMTM6 LRPPRC TMED9 SLC25A5 SNRNP35 FAF2 HSP90AB1 TRMT112 PLP2 RPL36AL VCP SH2B1 PPP1CC UQCRC1 WBP2 TXNL1 UNC93B1 AP2A2 POM121 SRSF3 MRPL33 SSBP1 SUZ12 GTPBP3 RPL10 DRC4 COA1 DCTN2 CPLANE2 TBK1 DHX38 VPS4A FAM120A CAPZA1 PPP6C SPECC1L ADRM1 ATP6V1F OXT PPP2R5A EIF4EBP2 NDUFB4 BANP ZFAND3 POLDIP3 YTHDF2 COXFA4 SQSTM1 PHB2 VPS4B RPLP2 CALM2 SDF2 ARF5 ABR PPME1 PRKAG1 ECHS1 FAM89B PDCD10 ZNF444 SIAH1 CAB39 ZNF142 FBXL12 MYH14 FOXJ2 PSMD1 NUDCD3 SPTAN1 KRTAP5-8 GPBP1L1 GP9 GRN ZNF580 PINK1 AMPD2 PSMD13 SNX3 TDP2 RAB4B HUWE1 TP53BP1 RPL41 GHITM PEBP1 ERCC1 CCT3 PIGP TXNDC9 PLEKHG3 PSMB7 NDRG3 RPL34 CCNI RPL17 TUBB4B MVK SPR TMPRSS6 SEMA4C TMEM127 ANXA2 GTF2A2 PRMT2 ROCK2 COPZ2 ACTR10 UBAC1 WDR45 ARL2BP MBD2 ARID1A SDHA MID2 LHFPL2 RWDD2B TIMM8B GGNBP2 SLC5A5 OSBP2 NDUFA3 KXD1 REST MRPL18 RPL27A PRKRA FTH1 PSMA4 ATP5MC3 KHDRBS1 BIRC2 PSMA5 ATP5MC2 COX5A INPP5A HOXD9 MMS19 ZMIZ2 MPV17 RPS13 TM9SF2 LAMA5 ARHGAP1 HIP1R DNAH3 FIBP ABI2 CSF3 DDX41 HMGN1 PRDM2 UBE2D3 CHRNB2 CSTF3 SLC25A3 ZNF384 PRMT1 PSMD14 HERPUD1 SCFD1 AKAP13 JAK3 CD81 BRD9 GPATCH3 CLIC1 COQ9 C6orf62 GOT2 URGCP LMBRD1 ACTR3 YIF1A BMS1 NOTCH2 EIF2B2 VAT1 ZNF32 SFPQ GIMAP5 HSPA8 COX6A1 TBL2 MFSD1 UBE2N ARL5A HEXA SMG7 COPS5 DECR2 SLC25A20 EIF4A1 VIPAS39 C6orf15 IP6K1 SNX27 PAGR1 IPO9 ALDH9A1 CNOT1 RPP30 ALKBH1 RPL37A COPB2 IMPDH1 RTRAF TCTA SHLD2 TTC31 LRIG2 TMEM43 VBP1 CTDSP1 COX10 FBXO34 DRG1 MYD88 RPS23 ARL2 UBOX5 COLGALT1 CDC16 HDAC3 METTL17 LSM1 CYB5R3 SNRPA MAP3K3 EIF3E MKNK1 PPP6R3 AVPR1B UTP6 PPP6R1 HNRNPA1 EAPP GNB1L UPK3B DAXX HMGCL NHEJ1 RUSC2 DPM1 ZNF408 ZMYM3 UBC GAS2L1 RWDD1 PHF10 MTX1 CXXC1 ZC3H7B C19orf53 ATP5PD TMPRSS15 GLRX5 CCT4 SS18L2 RUFY1 FASTK DYRK1A HGS PDHA1 NR2F6 TPD52L2 SLC39A1 TIMM17A RAB35 HGH1 RPL35A KAT6A DNAJC9 CNP KAT7 GDI1 FAM32A SH2D2A IDH3B NPTN PPP4R1 RBMX ADAR DNAJC8 ATP5PO RPS27 RANBP9 ATP5ME OXSR1 MPC1 CTNNA1 TSEN34 AKAP10 DUSP22 NUP133 RALGAPB PDIA3 RPL13A EIF4A3 SNRPG DIDO1 ALG5 CNOT2 LLGL1 FHIP2B ATP6AP2 TRIM28 RBFA PSMC5 FEZ2 NDUFB8 POLQ UQCRFS1 UQCRB RABGEF1 CSNK1A1 PRPF31 CSK COQ10B SPG21 TUBGCP2 CRELD2 EIF3D HDAC1 LSM3 CCDC90B CDK4 BRD3 WIPI2 EP400 VAMP7 DCTPP1 ATP5PF SEMA4A MUL1 NIPAL2 PCNP COMMD3 ECH1 RAF1 CHD4 MRPS22 SURF1 TOP2B LEPROT NUP188 FIS1 ART1 EIF1 GATAD2A PEA15 NFE2L2 CCNP UFC1 TNPO1 TPT1 SERF2 PSMD6 ZFAND5 RPRD2 STX6 ARL6IP1 SUN2 UBB PSME1 RPL38 TTR NINJ1 COX4I1 C6orf47 TAF5L RERE CAD UBE2E1 MLF2 CCT6A PPM1F CRMP1 ALG3 EIF4A2 PRUNE1 ATRAID NEDD8 GAPDH KDM1A PRDX6 FBXO42 POLR2A MCRS1 CHRNA2 SUPT4H1 MAP3K10 HECA KIR2DS4 EXT2 ATP5F1D TIAL1 PSMD9 ATP5IF1 LRPAP1 DIPK2B PCBP1 TAF10 MYBPC3 CCDC51 EIF3G ARHGEF18 GTF3C1 RABGAP1 TIMM17B FAF1 AAAS CHMP1A AP3D1 ZC3HAV1 KIDINS220 ARPC3 HSPA5 SNU13 ATP6V1D RAE1 ZFC3H1 TSLIG3A NDOR1 DNAAF5 UBA5 PCBP2 GNB2 PRRC1 ATP5F1E EIF2S2 PAK4 COX7A2 EMC7 RUVBL2 FAM193A PCNT YARS1 CSNK2B POP7 MAK16 YWHAB NDUFB6 ZMYM6 ZNF76 CPSF4 IQSEC1 SDR39U1 HMBS GTPBP2 ATG13 DNTTIP2 RNF113A COX6B1 REPIN1 CTSE EXOSC5 TBC1D10B RAB11FIP5 VRK3 HAUS2 RPL7 GANAB DLD EHD4 HDDC2 GGA3 IFFO1 MGRN1 IL33R RTEL1 HSD17B7 NELFCD CLIP3 BICRA PTGES2 POLR2C EPAS1 ANAPC13 SZRD1 R3HDM1 EEF1D LHX3 ALG6 PRR13 SRPRB SF3A1 MPST SRSF9 RHOC DDB1 BAG3 CNN2 HOXC5 PTGER1 DUSP11 RPL37 BTG1 AGO1 BLOC1S1 YIPF1 AXIN1 TMEM59 PTS REEP2 GPRC5D GOLPH3 LSM8 SAP130 PPP3CB VOPP1 ITFG1 NR0B2 SRSF11 SPCS1 HINT1 RHOT2 SEC31A REXO4 ARPC1A DYRK4 TAL1 MTX2 PSME2 RAB3IL1 SEC24C RTN4 ABT1 CNBP PNO1 MYL3 HNF1B GABRR2 TMEM87A TYW1 YWHAQ POLR2G PRPF8 NDUFA13 APH1A ATP2A2 EIF3F B4GALT3 NCSTN RPL32 EIF2B1 MAT2B NDUFS6 HSPBP1 GABARAPL2 COPS6 PSMD4 PCID2 RAB7A KIFAP3 PACSIN2 IMPDH2 LARS1 IFRD2 SNRNP70 LZTR1 RBM10 SNRNP27 ANXA11 ATP1A1 SF3B1 LMF2 RELA SPRY4 PTGES3 RTCB ADPGK SF3B5 LRRC59 METAP1 ARHGEF7 PRICKLE4 RPL7A DDX54 RALGDS PIH1D1 TNIP2 CLINT1 MARCKSL1 FSCN3 VCL GAPVD1 TBC1D2B CHCHD2 NDUFA1 AP3S1 TOP3A TATDN2 RAD23A ATG4B OARD1 DCTN3 CSRP1 TRAFD1 TNK1 MORF4L1 R3HDM2 IRF2BP1 CDC42SE1 RPL8 PRPF19 ELOB NOP10 KLHL18 ATP5MC1 AP3B1 RPL27 SNRPE LGALS3 SEC14L1 ACTN4 PEF1 C11orf16 NCK2 RGL2 ZNF160 TERF2IP NCOA6 TSPO EIF4G2 DPP8 OLFML2A PARP1 HDAC11 NUDC EDF1 USP5 AIFM1 TOR3A NSA2 NISCH YY1 VPS41 MTMR4 MXD3 FXR2 RIOX1 HPS6 PPM1B AQP6 LTA4H EXOC3 RPS14 RABEPK MNT NAT9 ACTC1 MDH2 JAK1 TFG RPL36A TCTN2 LETMD1 NGRN ZDHHC18 IMP4 MINK1 SIRT6 ORC4 UBQLN2 TM2D3 NFKBIA SRP14 SLC7A6 RPL24 RHBDF1 RBM14 RAN CTDNEP1 USP11 PHF11 ATP6V1G1 SLC6A13 HARS1 ATP5F1A DYNC1I2 VPS35 AMN POGK DDX10 NACA PRORP RPS21 ATP6V0C CD93 KCNN1 TMEM9B XPO1 ITPA CTCF UFD1 KIAA0930 CKAP5 HBP1 COX7B RPL31 TBCA KIAA0753 ARMCX6 MANF TINF2 ZW10 HADHB TMEM248 KAT2A CMTR1 MGST3 BCL7C ANXA5 AARS1 SIPA1L1 CEND1 GIPC1 RMDN3 LSS RPL26L1 RPL13 USP7 METTL5 ACP2 TBXT SELENOW SLC12A7 TUT7 PRB4 PRODH2 ZNF106 BCAS2 NDUFA10 RPP21 POLR3E CEP104 RIPOR1 DHX16 SCAP TXN2 SUPT16H DCP2 ANAPC15 NLRX1 WDR83OS HMGXB4 ATG3 CS DAP NCKAP1 STUB1 SPMAP2 USPL1 RPS5 ARPC2 NAGPA RPS6KA4 DGLUCY MTCH1 CIB2 PSMD10 ARHGAP17 HADHA ZNF638 RBM5 GJC2 CIZ1 UBE3B UBE2Q1 DOLPP1 MRPL16 TRIM32 UTP14C ASAP3 STARD7 RPL9 NOC4L MRPS11 NELFB OAZ1 HLA-A UBA52 FMO4 ARL8B SARAF SHBG RBL2 TXNDC5 PPA1 PIP4K2C STAT3 EEF1B2 RPL22 ZNF337 COPS7A RAC1 SOD1 AURKAIP1 RBM22 NKIRAS2 MEPCE NDUFS3 TUB GNG3 PCGF1 FN3KRP RPL5 OLA1 COA7 BTN2A1 DCHS2 PTPN2 OGA GON4L MTMR3 ISCU THADA PRCP BAHD1 RAP1B ABCF1 LSM12 DNAJC11 SLC66A2 ILK SMARCD2 ZNF93 PPT2 ARHGEF5 TRAPPC3 ITGAV CLOCK MOSPD3 CNDP2 CTBP2 CAP1 TXN UBE2I CREG1 POMT2 RRAGA IARS1 DNMT1 HOXB1 POLR2B RAB15 SLC10A1 PRR14 MAML1 EIF5B VDAC2 FAU ERGIC3 HNRNPK TBC1D22A SEPTIN7 CIAO2B CCT7 BCAP31 DDX24 GOLGB1 TRAPPC8 SNRPD2 IER2 NDST2 HDLBP LEMD3 SLC30A3 TAPBP RCC1 COPB1 LRRC47 MGAT1 CWF19L1 RPS19 HMGN2 UMPS SELENOF EEF2 DIABLO SAMD4B MRPS16 RPS17 STK25 LMNA BCKDHA ANAPC1 EXOSC7 DVL3 GYPB ZBTB5 ENTREP3 VPS28 GAK DYNC1H1 CRK EMC6 GPR21 TPI1 SETD2 PPIL2 SERP1 ZDHHC6 PPIH TNIP1 GDPD2 ETF1 RPL30 DSTN RPS4X APMAP SDHD TM9SF3 NSD1 DDX50 SEC61A1 PSMD8 SNRPC GNAQ MID1IP1 VTI1B NDUFA8 DOCK1 RPS27L LONP1 RPS7 DPF1 PLEKHO2 TCF12 TRAP1 IFNGR2 MEA1 LGI2 NAT10 CCDC92 UQCRQ CFL1 DCP1A SPCS2 AMZ2 PRKRIP1 TRA2B AKAP11 SMIM7 RPS18 RNPS1 USP3 RORC DRP2 SNX11 MBOAT7 VMP1 NCKIPSD HAUS4 KIAA0586 PRKACA ANXA4 RPL19 TMA7 ATP6V0E1 PSMA1 ZC3H15 PHKA2 SLC25A6 LAS1L SSR4 AASDHPPT SLC38A2 GRHPR ZNF706 CISH UBE2D2 RAB8A NDUFS5 ATXN2 ABL2 MKRN1 RHOQ TRMT2A TPRKB UBP1 AQP2 PLSCR3 EIF4H TSPAN14 USP14 ADNP URM1 FAM153A CBFB SCAF11 CAV3 SRSF2 CUEDC2 TUBA1C MAD2L1BP PPA2 XPO6 TRADD NDUFB5 VPS26A GNL3 IMMT MPHOSPH10 KIFBP TSFM PSMC2 RTF2 NDFIP1 PADI1 MMADHC UFM1 MADD MTHFS ZC3H11A MLH1 ABHD4 RBM39 PARK7 SEC61B RUSC1 RRP1B PTPN9 WDR77 DYNLL1 RPS12 GOLGA7 R3HDM4 PARN TRMT61A TMCO1 RNF167 HTRA2 BFAR SERINC3 PFDN5 RNF40 ING4 GLO1 MDH1 MRPL20 ATOX1 SNRNP200 EMC3 DUSP12 RAP1A RPN2 PRRC2A MXRA7 TMED10 MAGED1 SLC22A14 HTT ATP6V0A1 ALS2CL RALB MECP2 MAPK6 VPS72 LSM7 GOLGA5 CNTNAP1 ATP6V1E1 DNAJA1 PIK3C2B FKBP2 GPC1 NECAP2 TMEM50A EIF1B ANKFY1 PSME3IP1 ASNSD1 BAG6 FAM222B TMEM161A CHPF MAP2K1 F8A1 ZNF410 SPAG7 GOLGA4 POLDIP2 RPLP1 TNFSF8 HSPA1A RHOG BCORL1 UNC45A TSNAXIP1 UBE3C NDUFB11 H2AZ1 RPS25 SH3YL1 PTP4A2 SRP19 ARHGEF17 PABPC3 SLC8A1 CEP250 PRPH STRADA HIVEP3 RPL10A PLIN3 CTNNBIP1 UBL5 ZBED5 MGST2 RNF4 CIC CAPNS1 SPINT1 TSC22D3 PLD2 CRTC3 EMD POU2F1 USP47 RPL36 AFTPH DDX42 PYCR1 ZNRF4 PSMD7 RBPJ GSDMD UQCR10 ITM2B TADA3 NDUFB2 CYP3A4 RBM4 NHLH1 RPS3A ITSN2 HIGD2A EXOSC9 ITGB1 POLR2H TCF20 GTPBP6 GLE1 PMPCB PCCB OAZ2 RPL12 H2AZ2 MTCH2 HPF1 UGP2 GSTO1 AHSA1 OVGP1 TMEM106C FPGS RPL26 ADIPOR1 UTP11 MFAP1 MC2R TMSB10 PPP2CB GDI2 UBA3 PSMB2 COPS4 NCOA4 RPS28 NDUFV2 REC8 NUBP2 PUM2 RBM15B NIT1 MBD4 SKIC8 RRAGC RPS8 ATP5F1B AGAP4 SNAP29 PLEKHJ1 DUSP3 PI4KA RPS29 CLP1 TOMM70 SCAF8 CAMK1G RPL35 CAPZB BUD23 TUBA1B PDCD6 ARL4D MRPL3 ZMIZ1 SP3 B2M YTHDF1 PLA2G4B EIF3K FOXJ3 PSMA3 DIAPH1 CCDC9 NDUFB3 DAP3 RPL15 MBD3 DPH5 PSMA6 MCM3 TUBA1A MED9 NIPA2 ATG9A EEIG1 CNPY3 HNRNPA2B1 SRP9 RNF103 NUCLEOLIN STX10 RPS15 RGPD5 NUP153 COX5B ERP44 OSBP RNF115 SUMO2 HOXA11 SLIRP RBX1 SCNM1 DFFA SLC35H1 ACTR1A MRPL57 EIF4G1 ARL6IP5 HSD17B10 GTF2IRD1 GIT1 RPL39 PDHB TRIM26 RNF34 KCMF1 NDEL1 MTF1 CLK2 MRPL35 TNFAIP1 KANSL2 NXPH3 NDUFC2 SRRT RHOA POLR1B COPS2 CLDN6 ATP6V0B ARFIP2 ASXL2 DYSF NOD1 FAM50A CTR9 EIF2AK1 AAMP CLTA CLTC VAPA ERH HAX1 MED25 SIRT2 ASIC1 ZNF324 RAB5IF AIMP2 MTARC1 CLDN15 FICD AP2M1 OXA1L CHRM4 MRPS35 TBCC CBY1 RHEB OTUD4 PSG4 SH3GLB1 PHC2 PLEK2 RNF220 PLA2G6 CSTB COMMD9 RACK1 PDHX PPM1A RPL6 PSMB5 MAU2 PAPPA2 RPL29 C11orf58 BRME1 RPS20 ACTG1 UBAP2L DOLK TSTD2 RNF130 TFE3 ZDHHC7 NPRL2 SCAMP2 ZNF574 QRICH1 ATP6AP1 PMPCA PPP1R11 PPM1G ACTN1 SDAD1 ORAI3 GGA1 TALDO1 RPS15A MAPK3 RNF5 ADK CDK5RAP2 ZNF747 ZNF8 DHDDS TMEM14B FKBP3 VPS52 TENT4A RETREG2 TXNL4B TUFM EIF4B EEF1A1 TMEM258 KHSRP HEXB OS9 GRWD1 ANP32B MAPKAPK3 UBE2Z DYRK3 SLC5A2 NUDT9 NHP2 AKR1A1 UBE4A LAMTOR5 ARF3 GPR27 RNF139 FASTKD5 CCT5 STRAP PPP2R2A SCAMP5 MATR3 ZNF446 EIF2B4 TMBIM6 CD63 GAD2 COG4 METTL9 PSMB6 TBC1D5 GLP1R PIAS1 SKIC2 TOR1A DDX27 THOC1 EXOC1 MRPL17 OR7A5 SEC62 EIF3I VPS33B ERP29 ATP5MF HNRNPAB PSMA2 PRMT5 HELZ COX7A2L HNRNPM XPC RPL21 INTS3 NCR2 SLBP LMAN2 SNRK SCAMP3 MARK4 MICU1 ACY1 NFKB1 IDS PSMC3 RPP14 C11orf68 FCGR2C NCOR2 NOL7 DENR HNRNPF ARF4 RPS2 FRMD1 PSMB1 UBA1 RING1 CEP85 SYF2 RPS6 GSTK1 PPP2CA ERCC3 SLC12A4 ZNF207 CD9 UBE2NL SNX17 KCTD2 DDX1 DDOST RPAP1 RPS27A CDIPT YPEL5 C5orf15 NFE2L1 PDS5A SNRPB2 JRK ALDH18A1 HNRNPU NDUFAB1 GLB1 BRD2 TRIP12 MIEF1 REEP4 ANXA7 MYL6 SEC13 POP5 CHMP1B MBD1 ANGEL1 RPS9 MRPL4 DNAJA3 PPIA SMARCB1 GCC1 RARS1 RPF1 POLE3 EIF6 SUCLG1 RPP38 LARGE1 VAMP8 MMUT CARS1 RNF123 ARID4B KDM4A SLC3A2 ESYT1 PARL MPRIP FAM53C PTCD3 PYGB SGSH YME1L1 FUBP1 STX1A GYG1 MAPK1IP1L BAP1 PFDN1 RHOBTB2 KLF12 ARPC5L GID8 MISP MCTS1 SEPTIN11 DDX31 SEC11A LYPLA2 NAGK XRCC6 RAB32 ARVCF YIPF3 LAPTM4A ATIC IL17RA PARP4 DMTF1 ATP5PB ADD1 SDCBP GORASP2 ZKSCAN3 RPL14 LRRC41 PSMD11 PUM1 BABAM1 RBM4B LAMTOR3 LRP10 CMPK1 RPL4 ACTR1B SETX LRCH4 UXT DEPDC5 EEF1G CDK2AP1 KBTBD2 NRDC ILKAP TMEM147 CLDN17 TSG101 UBE2G2 GOLGA3 PORCN TBC1D9B LDB1 TRIAP1 USP9X PPP1R10 PTTG1IP DYNC1LI2 RAD23B AFG3L2 HNRNPDL PNRC2 PAPSS1 FAM162A HUS1 FNDC4 BABAM2 MRPS33 KCNJ5 TOMM7 CNOT7 LUZP4 RPL23A C4BPA DDX46 RNF11 SF3B2 MYO19 TMX2 ZNF212 FLOT1 KARS1 SUMO4 TMEM39A IMP3 UQCR11 CSDE1 ADCY6 NIF3L1 PHF1 RRP12 USB1 DYNLT1 PIP5K1C ZCCHC8 TCF7 MAP4 PDCD6IP SNRPF EIF3C COPZ1 SLC25A28 NGDN PREB ELF1 ATP1B3 EIF3L SMYD5 MRPS14 FBXW4 CASZ1 SUMO1 JUP DDRGK1 DDIT3 CTSH RAB3GAP2 BRD4 ZMPSTE24 CLASRP ATP5F1C ORMDL2 ZNF701 WSB2 SRSF4 PES1 TOR1AIP1 ZSWIM8 EZH1 COA3 SETD3 DNAJB2 EIF3A CUL2 RPA2 USF2 PSMC1 DDX47 DIP2C NPLOC4 ARCN1 PDE6G PPP1R8 ARPC5 TARBP2 SYDE1 VIM HNRNPR RNF7 CCND3 MKKS NAP1L4 SNF8 CTSA SLC8B1 CUTA EMG1 MAP3K11 UBR4 UQCRH HSD17B12 SEPHS2 CYFIP1 ESRRA MSRB1 PTRH2 PKMYT1 TNPO2 FH PRDX1 FBXO7 PARP6 GMPPB LMAN2L GNG5 PRDX3 CRBN DROSHA YIPF6 PTMA IL1B EGLN2 CAPN10 TIMM13 NDUFC1 RAB1B CLCN7 TCL1B SALL2 MPPE1 ATP6V1B2 ZBED1 GPN1 PSMG2
